Paper: PMC8452259
Source: Rummagene, which extracts columns of genes from supplementary tables. Genes are given as human symbols even where the study used another organism, and not in the table's order.

Column: main.nxml--Gene
Caption: and an autoimmune pattern including cytopenias, thyroid disease, and gastrointestinal disease being common features (**Table 1**)  Monogenic autoimmune disease with aberrant JAK/STAT signalingJAK1SOCS1STAT1STAT2STAT3STAT5BTOM1
Genes (7): JAK1, SOCS1, STAT1, STAT2, STAT3, STAT5B, TOM1
